Paper: PMC12220864
Gene lists read by software from the paper's tables and supplementary files (Rummagene). Names were converted to human gene symbols, whatever the organism studied; row order is not kept.

Column: FEBS-292-3271.nxml-Table_1-A
Genes (15): FLVCR2, DNAJA1, DNAJB1, HSPB8, DNAJC7, BAG3, HSPA1A, DNAJB5, HSPBP1, VCP, BAG2, STIP1, DNAJB6, CDC37, HSPB1
